Paper: PMC5860264 (part 1 of 2)
Gene lists read by software from the paper's tables and supplementary files (Rummagene). Names were converted to human gene symbols, whatever the organism studied; row order is not kept.

Column: DB160631SupplementaryData3.xlsx-2A_Kmeans_all_genes-group1_transient
Caption: Supplementary Table 2
Genes (728): FAM91A1 SYNGAP1 PMS2 FSTL3 FAM110B FPR1 ANGPT1 HPS5 PRELP TCEAL3 FOXO1 ANKRD10 TNPO1 TBX15 PRPS2 LRIG3 PTK2B ADAMTS5 PLXDC2 CDK14 ASH1L PRG4 FGF18 PTPRN ZMYND12 SYF2 DCUN1D3 IFITM3 GPD1L SLC25A38 TGFBR3 PSMC5 EBF1 TFRC XPNPEP2 ITPKC TIPE3 WNT5A OLFML2B INSIG2 MAN2A1 DDX17 SLC26A6 ITGA10 COL6A3 SH3D19 P4HA3 ZNF775 RSRP1 EEF2 SOX4 CEP63 FKBP5 CDKN2B TMEM91 HSD11B1L BCAT2 POMGNT2 LAMA2 C12orf57 SDF2 RUNX1T1 COL18A1 PLAG1 GREB1L CPNE7 PRR14 HOXD8 AKAP13 TBX2 FEM1B APBB2 HAUS4 STON1 DDIT4 GASK1B PDGFRL GPATCH8 RAB10 IGFBP6 S100PBP ASPHD1 LRRN3 PC DOCK5 BCL6 TENT5B PTGS1 IL15RA CCDC80 TMEM150C MX2 KCNJ8 CEP95 ROCK2 MAP2K6 GNG2 ECE1 RAB33B RHOU IRF4 NEBL ZBED3 C1R KIAA1217 AKNA ZFP36L2 GNL1 REV3L C1orf21 CRISPLD2 RAP2A MICALL2 DNAAF9 RPS6 MEIS3 CUL4B MRPL51 RCC1 HAUS7 GGA1 DCN PIGV A1BG C1S TCEAL1 ZNF300 ADRA1B WASF3 RPS27 DPT PTGS2 CILP NAV2 LRFN4 ZNF805 APCDD1 LSAMP PTEN SBSN THSD4 FAM234B FAM171B CEP68 GAA TBC1D8B VEGFD SRGN C9orf85 JAGN1 PLAC9 ANKRD13B GLB1 FGFR1 SLC25A29 AGAP1 PTPRD P4HA2 ABCA9 CDKN1C PLCE1 ZNF771 STS CTSF RPL35A SRSF5 TNRC6A ZDHHC9 TXN2 LTBP3 ITGB3BP PRMT3 TPRA1 OR1J2 NOP53 MIOS MEDAG CRTC1 PRR14L CHMP1B CSKMT TNS1 NFXL1 ZBTB33 RAMP2 CD34 BCL7B TAPBPL NFIL3 RPL11 SMARCD2 PAPSS2 USP54 ZCCHC7 TBC1D2B RPL30 SPTSSA EPHA4 ZFTRAF1 MFAP4 RBBP7 RNASE4 ACE SOBP PHLDB1 PAX3 ANTXR2 MELTF PCNT WIPI1 MARCKSL1 PLEKHG2 CSDC2 CSF1 PRDX6 TCP11L2 CBS MAP3K12 SLC44A1 ADAMTS2 RGMA C14orf93 AASS MMP2 RAP2C SOD2 TMEM216 APAF1 CD81 ADH1B FAM107A CDON PID1 MYO19 RPS6KA2 PRKAB2 LAMB1 CLK1 KLHL42 SPON2 PROS1 CTSK SAMHD1 MFAP5 HIPK2 WDR81 MSX1 SMPDL3A MAN1A1 MACIR JAK2 CHST11 PKDCC AMPH AOX1 MT1M MORF4L2 HEXD GRB14 MPPE1 SERBP1 CHEK2 STARD5 SDHAF1 PAPPA2 CUTC OSR1 SPART NAPB GAL3ST4 F10 MYG1 UVSSA EVL MT1X ELN NEFL ABCA6 LARP1B PTPRM USP39 MT1G TMX4 SHPK SIPA1 INHBE ABCC9 PLXNA2 GUCY1B1 YPEL2 NBPF9 TMEM255B AHCTF1 ACVRL1 ZCCHC17 MMP3 C1GALT1C1 FSTL1 ING2 PYGO1 ZNF140 FERMT2 SUSD6 DGUOK ITGA8 FHOD3 FOXO3 PCOLCE CAMLG SLCO3A1 P4HTM CNBP RPL27 ABLIM1 PPP1CB ADAMTS4 MT1F POLR3GL MRPS33 RNF128 SRRM2 SIX2 PISD ABCA5 SPATA6 NOVA1 TENT5A MRO MLLT6 HAGHL RPS12 CHST7 COL3A1 ARSK ATF6B CAPN10 PXYLP1 PLD3 TNS2 CHST2 ABL1 CHD9 HUWE1 RAB11FIP2 NPDC1 LAMP2 SSR1 SLC1A1 EGR1 ALOX15B COL11A1 SGF29 ITPR1 NCOA7 GLUL CPM CLEC3B EDNRB TSC22D3 FBXL8 MAPK7 PLXND1 FAM20A CYB561A3 PTHLH GALNT15 RPL36 NEFM NID1 RNF8 RBPMS HIF3A KLHL26 SMARCAD1 PLAAT4 MPG USP18 TCEAL4 HSD11B1 ECPAS IRAK3 LAMC1 GPHN DCLK1 ZBED8L MGP VIT DIRAS3 PCSK2 PGBD1 SCRG1 NINJ2 ZNF33B STIM1 ZNF655 ENTPD6 PODN JADE1 EYA2 PLEKHA5 DTNA ROBO1 CORO6 HAND2 IL16 RARRES2 NAT1 SYBU CSDE1 RNASET2 RPLP0 NASP CXCL2 KCNK6 LIPA CORO2B IGFBP5 PTPRG HTRA1 RSRC1 TMEM45A DIABLO PRODH EFCAB7 TNFRSF1B GPR137 CNRIP1 IMPA2 TLE2 REXO4 HPGD NPL TESK2 FBXO32 GSN IFI44L SCARA5 S1PR3 IL17RC AADAC SMOX PLEKHF1 CHEK1 ZBTB2 CEP192 ZNF581 BCL2L11 LMO3 APOL2 ZNF668 ZHX3 ARF1 GAS1 PAQR3 GFPT2 SUMF2 AKR1C1 ZNF75D TMEM64 SPATS2 ANG HTRA3 ABCA8 C17orf58 EVA1C RNPC3 ZFYVE19 SESN1 SSR4 PLEKHA2 NPR3 GEMIN5 RASL11B USF3 HOXA3 C1orf122 LIFR MEPCE PTPN11 OSR2 ITPKB SFRP1 CLDN7 GMPR2 NEDD4 CILP2 GASK1A RAB8B SSH2 FEM1C MAN1A2 FMOD SRC TLE3 PCBP3 APOL1 FUT8 TMEM100 BMP1 PDE7B XRN2 IDUA ABCC5 ASCC1 MOK RASL11A RELL1 GPAT4 HLX CRTAP CERS6 MAP1LC3A NBPF8 RILPL2 APOL3 GID4 MDK NPHP4 CUEDC1 IL11RA PIK3R1 S100P MBD4 SULF2 STXBP4 GPNMB TUT4 CCDC86 MFSD2A METTL25B PTGES SLFN12 ZNF703 CCN5 RAD21 PHF3 CHST12 ZBTB16 KIAA0825 PLCL1 CELF2 ABAT MANEA ROM1 RYBP TFPI PRPF6 CEP97 GHDC PER1 METRN PDE4D BAIAP2 ANGPTL1 YPEL4 RNF122 ASB13 PRRG1 ADORA2B CLN8 ARHGAP6 C11orf96 TANK EPHB6 MYORG PRRT3 ANKIB1 ATOH8 SMIM14 ZNF83 SLC45A1 TRNP1 ADAMTS15 CST3 SNUPN C12orf76 ABTB3 DKK1 MT1A ZNF85 ABI3BP TTC39C PDPN TMEM59L GPR137B EP300 XKR8 SERPING1 FKBP7 HEBP1 WHR1 PHETA1 EPHB1 HMG20A SORBS2 APOD CTSH TNNT3 RIPOR3 POLR2H ZNF783 BTG1 ITSN1 IMPDH2 PHC2 TTPAL PRKAG2 MEIS1 FNDC3A EGR3 MT1E KCTD12 RGS17 SERPINF2 TREX2 TMEM158 CENPN COPS8 CDIPT SLC35D4 MFAP1 SAT2 FBLN2 MRC2 IER3 RASSF4 TGFB2 PDZRN3 GPSM2 SLC43A1 SRPX2 TBX18 DLG1 FBLN1 ROR2 ARHGEF19 MFGE8 SETMAR KIF7 BMAL1 SEMA5A ZC2HC1A WNK4 DPH5 CNOT8 SCG5 OSER1 SCD5 COL5A2 MT2A COMMD3 PYGB PSMA4 GSR AFAP1L1 RWDD3 PDLIM1 CNR1 LRRC17 MEGF8 MUS81 SEMA3A BMPER NFIB ALDH1A3 CALCOCO2 ADAMTS1 NXPE3 RAB13 GMDS TMEM132A USP53 FAM216A IP6K2 TXNIP POLR1B RPL21 POLR3D LONRF1 PKD1L2 STXBP6 LNP1 ZNF446 KLF9 LCORL CHST3 SERPINA3 EID3 GON4L DDX6 TBC1D1 NNMT BCHE PFKM SLC35F2 SUN2 IGFBP4 MAOA ARHGEF26 CD82 UBAC2 SSBP2 ANKRD33B KHDRBS3 PRKCE NAP1L1 FAXDC2 ETV6 AIMP2 CYP4B1 SRPX IL1R1 AKAP12 RBM43 ITPRIP CLEC11A TMTC3 CRLF1 PHETA2 PTGFR B3GALNT2 NEK9 PIGT OGN IPMK HPD FUT4 CZIB

Column: DB160631SupplementaryData3.xlsx-2A_Kmeans_all_genes-group3_lateinduced
Caption: Supplementary Table 2
Genes (933): ADAMTS18 SLC2A4 RASGRF2 FHL1 SVIL MAPT ASPNAT INPP5K TST LTF ELAPOR2 PDHA1 MAP3K1 LRP5 ACOT1 NOTO PMP22 HADH TUB TXNDC12 MESP1 NRN1 SLC7A10 TYSND1 ACAA1 CIMAP1B PLAAT5 AP3B2 PFKFB3 TLCD4 SLC16A7 BLVRB NCOA4 SYPL2 AQP3 AKR1C3 DLAT HYOU1 ARGLU1 ABHD15 SYNGR2 EFNA1 SLC22A23 G0S2 SOD3 MATN2 PNPLA7 POLD2 TMEM37 RDH10 MLXIPL CITED1 THTPA MMP15 SULT1A1 AIFM2 OBSL1 MRPS18C VPS13D NFU1 FGF1 NMB PEMT AGMO TIMP4 GPT HOOK2 GLDN POMC RAC3 CLDN15 STK32C EPHX1 SETD9 CLDN23 CA2 PRNP MDFIC SURF4 MRPS27 CEPT1 TBC1D10B DOCK11 EMP2 TSPAN6 TXLNG TSPAN3 TRHDE MTFP1 HLA-DMA DUSP4 STX11 P2RY12 KLHL25 RILP LYSET SIK2 LACTB2 USP24 ACSL1 CASP7 FBXO27 DDIT4L ADHFE1 SCRN2 SHMT1 ZNF385A TSLP FAM219B OAS1 CPT2 ZBTB7B CPB1 ECHDC1 KRT16 PLXNA4 AIG1 AGPAT4 AQP1 ACLY ALG9 FAR2 LRIG1 SLC47A1 ACADM ABCA1 DMKN WDSUB1 FHIT FANCE ANKRD9 LITAF IGF1 RASSF5 TIMMDC1 IGFBPL1 ACY1 PNPLA2 ABCB8 GDF11 MVK IL1B BOK SV2A AKR1E2 DHRS9 PTGER3 PSAP RTN3 MRPS11 HK2 CLPTM1 HADHA NPC2 TENM4 TP53INP2 MTMR10 ACOT2 NDUFS1 SELENBP1 DTX4 RNF13 RBP1 SAT1 COQ6 ACSF2 RAD9A NNAT ALDH9A1 LIMS1 SHB TMEM132C CLMN TLCD2 HOXB6 RPRD1A PCBD1 VKORC1L1 FCRLA PPARGC1B PTPRF ACAT2 DGAT2 FAM228A FAM107B ADIPOQ PHB2 GPT2 PRXL2A TMEM135 ACAA2 ALDH3A2 ADGRB2 THRSP CADM3 TSHR ACER3 TGM2 PNPLA3 AIFM1 CHI3L2 FICD MRPS5 BNIP3 RGL3 UQCRFS1 SNX16 CD302 AMDHD2 RSPO3 ACAD11 RHEB KLF11 FAM117A FZD9 TXNDC11 AOC2 SNN RNF19B CDK9 ELOVL3 RPIA NDRG2 CNTFR ACACA ATP1A2 ETFA RRP9 ZNF117 PTPN4 FNDC4 MAPK10 APLN TMEM11 EGFLAM OLFM2 NR1H3 RNF125 MME MEST ACO2 ZNF106 SGK2 CYP4F12 CAMSAP1 PPP1R1A GPAM HSPB8 SAP130 NR1D1 FBXL15 PGM1 MBP NANOS1 KIF22 DTNB EHD1 RNASEK TMEM97 ANGPTL4 SORT1 PEBP1 PIM3 SLC43A2 GPD1 DMGDH CEBPA RAB3IP SPECC1 SORBS1 MRAP ARRB1 FCGRT SPARCL1 TRIM69 NXPH4 NCAPD3 UQCC1 UCP2 NSDHL CDC34 ACBD4 ACADS EPB41L4B PRADC1 DMTN HMGCR MRPL46 SLCO4C1 SCARB1 SLC2A6 TMEM140 PKP2 PANK3 PSKH1 FGR CITED4 ARHGEF6 VILL TRABD2A CPEB1 C16orf89 BPHL ALG12 SLC4A2 VPS9D1 SNX11 MCRIP2 PLAAT3 ALDH4A1 STK40 MAPK11 PODXL2 SEMA4G CNDP2 MCAM TP53I3 MTARC1 THAP8 VTI1B UAP1L1 MECR DVL2 RANGRF RDH5 WBP2 SCD DIXDC1 HOXA5 PDXP HINT3 FZD4 SUPT7L DBI LGALS12 FAM171A2 PLBD1 PCCB BTD SLC25A44 FCHO1 CPEB4 PRDX5 ACSS2 TYRO3 HSDL2 PSMD8 ZNF589 MIF4GD PDK1 IFI6 KCNB1 KCNAB1 CAT HS2ST1 MSRA TSPAN15 TNFSF13 HOXB4 B3GNT5 BSCL2 PRRT4 HSD11B2 PTGDS HROB FLVCR1 ETFDH NMRK1 CA3 BHMT2 CAV2 CLCN3 TSPAN13 C1QTNF1 UCP1 PLEKHA7 GYPC GPX4 MPZ ATP23 AKR1B1 HSPA5 FN3K MOGAT1 CKB ARHGAP42 ITGA7 CDK2AP2 DHDDS RMND1 HFE AQP11 BEST1 THNSL1 HINT2 HMCES ALDH3B2 GADD45G FABP4 CCDC69 GCLM LPGAT1 GHR MGLL CXCL14 HSD17B12 CKMT2 MANF NDUFAB1 LONP1 USP30 DUSP8 ATPAF1 STRAP PPIF MGST3 PDSS2 FITM2 ABHD1 QPRT BAMBI DHCR24 PLTP APBB1IP DDIT3 TMEM201 GPBAR1 ACADVL SLC19A1 PCK1 SERPINB6 PPARGC1A ERO1B LETM1 FBXO6 SLC19A3 MKNK2 ECHS1 ATP6V1E1 RHOQ FAM13A ALPL HCAR2 CAMK1 TRAF3IP2 GLRX2 UBASH3B PEX11A ANGPT4 SEPTIN5 CPNE2 HAGH MOCS1 NTM HACL1 KCNK3 PDE1B STARD4 MYZAP PDHB APMAP APOL6 MGAT3 DNAJB9 OSBPL11 AMBRA1 CLMP PYGM MARCHF3 XPNPEP1 LDHD TMT1B LAGE3 NUDT8 CDO1 NGRN LHCGR DPYSL4 PRELID3B DTWD2 CD14 SYNM ATG4D LSS CES2 TSGA10 HES6 SYN2 NPR1 SREBF1 COL4A1 CES1 CLCN4 PCED1B THEM6 ABCD2 GAS2L3 ACKR3 EPB41 MAST4 SH3PXD2A GRPEL1 DHRS11 SLC27A3 TECR RAB20 SCAMP3 PLEKHG6 OPLAH PIR CAVIN2 PM20D1 AOC3 HMGCS1 HEPACAM TMEM164 ERV3-1 SEC11C DECR1 MKNK1 ASAH1 ZNF517 DHCR7 FASN GK PALMD PARP2 GCLC QDPR GCHFR EIF4E3 IDI1 LYNX1 GBE1 KCNE3 SEMA6D RET DHRS7B RREB1 H2AJ REEP6 KAZN COQ8A KLHDC8B CABLES1 MAMDC2 TMEM53 DGAT1 AKT1 NOL3 HSD17B14 CD36 ACSL5 MSMO1 KLB SLC22A3 HACL2 RTL5 FCN1 MAN2C1 ABCA7 CLYBL LPL COL5A3 PSMA6 ZNF77 PYGL FAM47E CS COX17 SLC25A35 SLC2A5 VSIG10 PDP2 ELOVL6 SLC2A8 ZFAND6 CRELD1 ECHDC3 PPP1R15B SLC12A5 EIF4EBP3 SLC24A2 WFS1 PLA2G12A SCAMP5 FBXO10 OSGIN2 ARHGEF7 PSMA1 RBM24 MSC SDF2L1 PRDX2 CD83 AGT ACYP2 CHPT1 STON1-GTF2A1L ILRUN TF FAM89A LPCAT3 PELI1 JADE2 ASH2L SYNDIG1 LRRC8B MPC1 ADCK2 GPR146 PGD PLIN2 MRAS VLDLR ZNF672 SCML1 TLE5 SLC25A1 CCND2 STX10 AAAS PCSK9 PABPN1 OSGIN1 ADRB2 MCTP1 CPT1B QPCT IFI27L1 GRB2 GPR34 SYNPO TMC6 RASSF3 FADS2 FABP5 PDHX KIF21A SYT17 MMD CHRDL1 TAB1 EHHADH SLC25A33 CRLS1 CYRIA PLIN4 INSIG1 BORCS6 SLC41A1 APOO ZNF814 C3 NLRC5 ISOC1 PLIN1 RETREG1 PLA2G2A GCOM1 SLC67A2 CSAD PDZD2 TJP2 BAG5 BHLHE41 TAX1BP1 PPARG FCRLB HMGN5 TRIM39 SLC25A22 NPTXR ABCG1 CHCHD10 GLI4 SLC25A4 ANGPTL8 LFNG SDHAF4 PPP1R14A KANK1 PANK1 CHST8 FZD5 ACACB TRIB3 GAB2 L2HGDH KCNK12 SLC29A4 PBRM1 ATP5MC3 KRT79 NABP2 TMEM230 AK4 EIF1B GPER1 MPP7 MROH8 EFCAB6 C6orf136 MARCO TLR4 MRPS15 FIS1 CMYA5 MCCC1 FAM219A CDKN2C UPP1 BLTP3A TALDO1 ACTG2 BCL2 SLC22A5 PDXK C19orf12 PRR5 NCALD RXRG NUDT19 ZNF354A SNX10 RETSAT HACD2 CYP27A1 RCOR2 DERL1 ADIPOR2 PPP2R1B TNFRSF21 GRK3 STBD1 FADS1 IFRD1 ACVR1C ISOC2 PRKAR2B POR ELOVL5 CYRIB TUBB2A CA5B CFD ACAD8 ETFB MFSD11 HILPDA ALDH1L1 F11R TKT ANXA1 GDF15 LRTOMT S100B ECH1 EIF4EBP2 RNF5 ASS1 SHMT2 HADHB AMIGO2 PPP2R5A TMEM170B LNPEP GIPR MPC2 AKAP1 PHLDA3 ACO1 NUDT14 RBP4 FLVCR2 ADAP1 ITGA6 ASPA PALM2AKAP2 SLC29A1 ME1 NUDT7 ACHE SIAH1 UNKL HYI ITIH5 TMEM205 PFKFB2 FBXW4 C11orf71 ALDOA FDPS KIAA1958 ARG2 SLC25A20 LRRN2 BBOX1 SYNGR1 PIK3CA SPIRE2 FXYD1 BCL2L13 DEFB1 LRRN4CL ANO6 ALAS1 NAPRT CCDC50 ALDH1B1 TUT1 EPHB2 RPP25 MYEF2 THAP3 POMGNT1 KIAA0408 DHODH SMAD2 ME3 TENT5C SLC29A2 ITIH1 AQP7 RNF157 AGPAT2 C1orf115 HSPA12A APOE MTARC2 PMEPA1 PTH1R ARL6IP5 TRARG1 LAIR1 ORMDL3 FBXO8 PCYT2 COL4A2 CYB5A DTX1 NDUFS2 GYG2 BCAP31 RBM38 PLIN5 RPS25 ADIRF SMIM19 HIP1R FABP7 OASL MIEF1 PFKFB1 CIDEC CYSTM1 RTN4RL1 SEMA3G G6PD MIS12 KCNIP2 NAP1L4 MEGF9 PPP1R1B SEPHS2 SPRY1 KCNK15 RRAGD TM7SF2 PGP CCND3 MID1IP1 REX1BD PPP1R3E MMAB HSBP1L1 FYB1 SH3BGR SLC25A18 PDE3B HOXB8 TMEM220 SETD7 MLYCD THEMIS2 PECR MAPK8IP2 CASTOR1 DUSP6 ACER2 CD52 HSD17B8 RTKN NQO2 ADAMTS9 PTER APOC1 ASF1B MAPRE3 SPR SGCG SLC46A3 SLC27A1 ADORA1 NRCAM PEX19 FAM222B SLC33A2 ALDH5A1 CMTM7 UBQLN1 MVD STAT5A ATF3 NAV1 SC5D MRPL38 COQ10A ABCD4 GFPT1 CNOT10 PALM PLCD4 TMEM41B ACAP2 KLHL31 HCAR3 ECHDC2 SERPINI1 C14orf180 EBP FABP3 CALB2

Column: DB160631SupplementaryData3.xlsx-2A_Kmeans_all_genes-group4_earlydownreg
Caption: Supplementary Table 2
Genes (1172): ARRDC3 OSBPL6 TGFB1 H2AC11 COL7A1 FHL3 TMEM200A COL13A1 GABPB1 BABAM2 CPXM2 CCN1 PLK1 IFI44 ATAD2 TPM1 SLC31A2 EEF1G HECTD2 ARRDC2 FCHSD2 FLYWCH2 SHCBP1 SH2D4A TSPAN10 SMTN LIMD2 TSPYL2 KIF23 MGAT1 BCOR BMERB1 CAVIN3 BICC1 LCLAT1 MAD1L1 MBNL1 RCAN1 VCAN WDFY2 ANAPC13 SNAI1 BPGM CDC42EP5 ADAMTS14 ZWINT TUBB3 ZFYVE28 PCP4 SAAL1 PAMR1 NT5E MOXD1 MTHFD1L SHKBP1 SORBS3 RPS6KA3 NDUFC1 SEMA7A FBLN5 PRKD2 RNASEH2A KCNG1 TEAD4 SHISA5 MMP1 PRKD1 ENAH SEMA3D BMPR2 COL1A2 DSCC1 H2BC17 PRKG1 RRM2 FAR1 NRM DKK3 MYO18A PIMREG MADD RHOC PPP1R3C RCN3 CD44 TSPAN4 TRIB1 GNB4 CDKN3 ABI1 PALLD ERP29 FAP SNED1 ULBP2 EBF3 MALT1 ATP2B1 SPRY4 PHLDB2 SMG6 ST3GAL1 MLPH RACGAP1 CCND1 PRRX2 ASNS MYEOV MAFF NLRP1 TRIM59 PGGHG PLSCR1 GFUS SPA17 EDIL3 ARHGAP31 SFRP4 CXCL1 EMP1 SPC24 CALD1 TNFRSF19 TGFB1I1 CNST CD9 P3H2 PRRT1 PBX3 IFFO1 PRPS1 ZFP36L1 FGF5 RASA3 MYL12A SERPINE2 PDLIM7 GLIPR1 C1GALT1 ANKRD37 GALNT7 ACTB ARSJ PRIM2 PTPN14 IL20RB PKNOX1 AOPEP ARHGAP22 FAS FST BAG2 HEPH CENPH CIART PDCL3 ZMYM6 UHRF2 LPCAT4 DRAM1 LPP IRX1 HLA-DPA1 LIG3 NDFIP1 CD74 JAZF1 GTF2IRD1 KIF26B MICAL2 RGS10 STRN GPR176 YWHAH EHBP1L1 HSPA13 LYPD1 SLC7A1 H2AC12 VCAM1 HS6ST1 TRIP10 KAZALD1 WARS1 SUGCT SH3RF1 CRYAB ATP1B1 ANXA2 USP1 MYO10 MXRA5 CCDC6 CDH13 GADD45B RNF144A HLCS AXL HIP1 SLC14A1 TRPV2 HHIPL1 DOK4 NFATC4 MEIS2 TUBA1C PANX1 H1-1 PAFAH1B3 AEBP1 INSYN2B HYCC1 PLK2 RAB39B ANP32E CEND1 MET C8orf58 TOP2A CCDC71L TRPM4 PAPPA FHL2 TIMP3 ITGA5 EDA2R FOXL1 KLF7 MARCKS FLNA CDH11 ITGA1 PUS7L H3C13 CKAP4 IL32 SUSD3 TRIB2 TCF4 RHOJ TAGLN STEAP3 ADM2 TTLL3 ENO2 CD109 GCC2 TBXA2R PYCR1 FAM43A PCDHGA12 SGTB H2AC15 SOCS5 GPC6 TACC1 MCM2 BST1 TTLL5 FSCN1 ZNF57 PRSS23 LRP4 DENND2B PPP1R3B CALHM5 DSP FZD1 ERBIN DUT TMEM8B RAC2 PRR7 ERF PENK S100A4 ARPC1B NUSAP1 OMD DES GANC CDH2 WDR1 TES MACF1 PRR11 PDGFD MIDN PRR16 ZMIZ2 SASH1 SYNPO2 DCK FKTN PITX2 TNFAIP3 ENPP2 PRRX1 EEF2K AKT3 FAIM2 CTHRC1 MELK GLI3 MEOX2 EDNRA CDT1 PPRC1 NREP NFATC1 NCEH1 TNFRSF12A EPB41L2 SLC38A1 RABEP2 ID1 CC2D1A RNF138 SLC30A1 ZFHX4 NR4A1 HCFC1R1 SMIM43 NR1D2 TMEM119 NCKAP5L CHD3 RUBCN LTC4S ADGRL4 TTC39B MYOF NEO1 ZNF521 CEP55 ECT2 VCL SLC38A2 PTGIR GRAMD2B GATA6 RGS4 CREB3 ACTN4 RBMS3 DEPP1 CAPG CXCL8 KIAA0513 LACC1 ARID5A SULF1 PTX3 ALCAM EML4 ZFPM1 LIMK1 ATP2A2 DNM1 MINDY2 COL14A1 RIN3 DDX59 BDKRB1 BNC2 IL6 SHROOM3 EFNB3 ARHGAP21 DAB2 CDC42EP3 ATP6V1G2 TCP11L1 FBN1 BTBD19 GPR68 JCAD COL12A1 FGL2 H3C15 SGMS1 LPCAT2 CRIP1 BRCC3 PLCD1 NDNF KMT5A SOCS1 ATP8B1 TCF7 ASAP1 FCHSD1 GINM1 GDAP1 IFI16 ZYX CCN4 ENOX1 HERPUD2 SLC35E4 TCEAL7 SH3BP4 CEP85L CLIC1 PPP1R15A NTNG1 EHD3 FBXW8 ADM CLIC3 SCHIP1 IRX5 TMEM25 TRIO JMJD6 NCAPD2 FNDC1 HIC1 TNXB TNFAIP2 TNFAIP6 VPS37C GLTP PACSIN2 CCNB1 LIMS2 LMO7 CDC42EP1 PRORP ACAN KLF6 TRIM47 PPFIBP1 TCTN2 NFKBIA KIFC1 ALDH3B1 PHLDA1 GBP3 ID3 ITGAV TCEA3 B4GALT1 NUDT1 LBH RNF145 TCF12 MTMR11 JUNB ALPK2 PDLIM5 TMEM44 SOCS6 DOCK1 LTBP2 PAM KRTAP1-5 HABP4 SCARA3 AHI1 CEMIP ADAMTS6 LOX KLF2 LAYN APLP1 NDRG4 TRANK1 DPYSL3 MYO1B ZNF618 SLC6A6 GLIS2 DOK5 SFR1 NMI SEC24D PNRC1 RGL2 SLC39A14 IFITM1 ZFP36 HMGB2 CDK1 MUC1 ANLN AHNAK ZNF189 FRYL DTD1 H2BC13 CLCNKA BCL2L12 DSN1 KIF20A HMGB1 DBN1 ITGA11 CDCA3 TBC1D17 ZC3HAV1 COTL1 DACT1 MYADM BNC1 PALM2AKAP2 PROCR MPHOSPH9 BHLHE40 TMOD3 LRRC32 COL8A1 FANCI FBN2 VDR LMCD1 RASA4 EEIG2 SLFN11 ATXN1 CDA ACTA2 SUSD2 NAALADL1 B4GALT4 DOCK10 NFASC AURKA DUSP18 TYMS A4GALT DHX34 TSHZ1 AHR CCNA2 SNRPA1 DDAH1 DNAJC15 LIMCH1 TUBA1B ATP8B2 SOCS3 FLNC ARHGAP24 SIRPA MYH10 UBE2C IFITM10 MSN MYBL2 ATP11C CBFB C1orf198 ZNF281 THBD RELL2 CHAC1 NPHP1 CRIP2 MAGED1 PODNL1 KITLG HES1 TMEM65 NXN MALL DNASE1L1 SCUBE3 ST3GAL2 SRGAP1 PKM ERCC6L2 NDRG1 HMGA2 H3C14 TMEM87B NAV3 GNAI2 C1QTNF6 SUPT5H RAB32 MICAL1 CYB561 SAMD9L BEND6 BMAL2 RC3H2 PPP1R12A SUSD1 SMURF2 PLAU OSBPL3 MCM7 SNRPA ZFP90 FZD2 SYT11 MAP3K8 HDGFL3 MAGI1 ARFGEF1 CTNNAL1 RAB23 ARL4A CSRP1 PLCB3 ALMS1 NUDT3 MAP3K6 APC FLRT2 CEMIP2 MOV10 SMC2 CAPS TRIP13 UGGT2 IQGAP1 HMCN1 NIBAN1 SECTM1 LTBP1 FLOT1 RMI1 ENG SPEG DIAPH1 INAFM1 PGM2L1 KCNE4 ANKRD28 NCAPG TJP1 MBOAT2 BBX NKAP FOS CHI3L1 SETD5 CABIN1 MAD2L1 PEAR1 SLC16A3 PLCB1 FBXL7 ABCC4 ASPN ILK SPOCD1 JRKL DIRAS1 TP53I13 FOXM1 COL1A1 VASN PDE3A STX2 COLEC12 RND3 NRG1 TRIM21 ARL13B TMPO PGF PTPA SPHK1 PLP2 GPCPD1 LUM ZNF407 SLC6A9 RNF115 THBS1 ELF2 LMNA RFX2 MMP11 PLAT IFI30 ZMYM4 KNL1 TGIF1 HAPLN3 SLC7A5 STMN1 PTMA BACE2 STARD10 PPP1R18 C1QTNF3 STC2 PBK HAS1 FKBP11 GOLIM4 ZDHHC13 MGAT4B MTHFR TRAK1 COL21A1 SFRP2 FN1 RAB3B H1-5 TFPI2 SELENOW PDIA5 MXI1 NDST2 CNN2 SH3BP1 PABPC1L FOSL2 WNT5B ITGA4 PCLAF MYO5A FRMD6 SGK1 FRMD4A E2F7 CSRP2 BASP1 LOXL3 NET1 KCTD14 ADGRA2 CCL2 FMNL3 ZFAND2B TMSB4X NCAPH XIAP PSG5 ISLR ACTR3 CCDC34 BMI1 H1-3 IFT140 TMEM106A SPTLC2 RFC3 F2R ABI2 DXO PMAIP1 H2AC14 PRDM1 ZBTB41 PHACTR2 BCAT1 SLC2A3 SWAP70 ASAP2 KCNMA1 CAP2 STK17B LMNB1 TIPARP ISG15 ESYT2 GBP1 TPM3 STMN2 PXN PSMB9 SMAGP DIAPH3 DLGAP5 AMACR FBXL18 SDC1 TFPT ABL2 SIPA1L1 EPSTI1 CD2AP GREM1 ADAMTSL1 TSPAN5 CILK1 GCNT1 MYO1E FOXC2 SSBP3 SEMA3B RASAL2 EXT1 UNC5B EIF5A2 CNPY4 CFL1 TRAF5 SGCD ABR SQOR ID4 SEPTIN6 ADAM19 PRTFDC1 DUSP5 PELI2 H2AC17 NAALADL2 PCDH18 CYP1B1 JAM3 HHIP MEAK7 WDR54 UACA EMILIN2 IL21R RORA UBL3 PAF1 ODC1 ROBO3 VDAC1 TIAM1 FGF7 NPAS1 TM4SF1 EFEMP2 H2BC14 TUBA1A MASP1 BTG2 SLX4IP FOXQ1 PSMG3 SAMD9 SACS YDJC MN1 EFHD2 PTTG1 STAG1 CNN1 H2AC8 RBM27 TROAP HMGN2 KRT18 EPS8 EPB41L1 C9 INHBA EMX2 KCNK2 KRT7 GLT8D2 RALBP1 TRO FAM180A DCBLD1 PNPLA6 SH3BGRL3 LIG1 IRAG1 NEK1 LDB2 RARG KPNA3 IGFBP3 TBC1D19 RAI14 BAIAP2L2 PIP4K2A NRP1 PCDH7 SNAPC4 ID2 RAB33A SSX2IP PPARD SLC25A37 ABHD17C LPAR1 SEC14L2 SLC39A10 BOC PLEC THBS3 ADD2 DIP2B CREB3L1 TACC3 SLC12A2 XPOT UTP25 SORCS2 HS3ST3B1 TOR1AIP1 FGD4 SLC43A3 SPIN4 ZNF844 TAF9 CMKLR2 PDGFC DZIP1L GPX1 ANAPC15 KLF4 PANK2 ARL4C ETS1 MB21D2 CD151 GREM2 BCAR1 RIN1 KIAA0586 PI16 PLK3 NYNRIN HACD4 CHLSN H2BC9 GAS7 ACD FBXW7 CH25H C4orf33 FMN2 DPYSL2 OSBPL10 RIN2 TK1 BDKRB2 BCAS4 ARPC5 ITPR3 EFHC1 FUOM EPS8L2 H2AC13 FILIP1L CARMIL1 PTK7 SLC9A7 DYRK2 OLFML1 IRX3 IFT56 SYNC FOXF2 CNKSR3 SH2B3 CRIM1 TSC22D2 SLC7A11 RCAN3 CCDC136 CXCL6 SKIL LRRC15 ARHGEF12 PLEKHG4 HMMR STXBP5 PSCA LPXN CENPW MYH9 BIRC5 LXN PLPP4 SPRED2 DPP4 BAALC TSPAN11 PDP1 PDE4DIP PLS3 CLIP2 PODXL MYLK PLAUR PSPH NBL1 TPX2 CDIN1 CPT1A ICAM1 BMF CSMD2 NGF DST NIBAN2 STING1 SYNJ2 POSTN TNC ZNF385D AK5 OSBPL8 ACVR2A GLT8D1 ULBP3 ELL2 CNNM4 EVA1A NEGR1 ROCK1 HAPLN1 ZFAND5 SYNE1 AP1S2 CDC20 HNRNPLL ATL1 TMEM204 VIM PFKP PALS1 H2BC3 TGFBI KRT19 S100A6 CRABP2 C12orf75 RASSF2 RPGRIP1L PRC1 PTGER2 CENPF BCL3 F3 SEL1L3 KDELR3 SARM1 FAM20C AMOTL2 RAB27B HEG1 CNIH3 STAMBPL1 PLIN3 HSPB7 ANXA11 MCM5 MLLT11 ETV5 COMMD7 KNTC1 SPTY2D1 STK17A KIF3C VASP EZR UBE4B AHNAK2 FARP2 DNAJC9 ACTG1 COMP CAP1 COXFA4L2 LGR4 FAM177A1 CHSY1 SPRED1 FBLIM1 NOS3 ELF4 GGH ETV1 POPDC1 MSANTD3 ADD3 COMMD8 SLC7A8 CDC25B VEPH1 FOSL1 ANKH USP34 STMN3 RECK SSC5D SNX24 MCU CLDN11 S1PR1 ORAI2 IER5L THBS2 ADAM10 GNPNAT1 CENPM FOXP1 B3GALNT1 SENP7 SLC16A5 SERPINE1 RIGI NACAD SEC14L1 RWDD1 KIF18A GALNT5 EFEMP1 ADCY7 FOSB CDK2 ETS2 SOCS2 RAPH1 TCF19 IFI27 CCBE1 NFKBIZ NIN LY6K RSPH3 H2AC16 CDCA7 CCN2 TBC1D2 UST MAGED2 NES ELK3 ZFHX3 HOXC8 NEXN CCNB2 EVI2A HIF1A SERPINB7 SCN9A TPM2 ADAM12 TTC9C AGRN MCM4 PSD3 FLNB APCDD1L SH3KBP1 RALGPS2 AHRR SLC38A4 CYTH3 ACCS TUBG2 GALNT10 TRPM7 KCTD3 PEAK1 H2BC18 PCGF2 SLC1A4 GLS RIC8A ERBB2 CARNMT1 PCBP4 ZC3H12A TMEM237 PCNX2 DDR2 ARHGEF10 ARMC9 TPM4 TTYH3 PTGIS IFI35 ARMCX2
